Paper: PMC5812638 (part 2 of 3)
Gene lists read by software from the paper's tables and supplementary files (Rummagene). Names were converted to human gene symbols, whatever the organism studied; row order is not kept.

Column: pone.0192625.s011.xlsx-Top_100_highly_expressed_TFs-ensembl_id
Genes (139): ADNP ARID1A ATF4 ATF5 BAZ2A CARHSP1 CDIP1 CEBPB CEBPG CEBPZ CERS4 CNBP CREBZF CSDE1 CTCF DMBX1 E2F1 E2F4 EGR1 ERF ETV4 FEZF1 FOXD3 FOXH1 FOXM1 FUBP1 GATAD2A GLI3 HES3 HES4 HES6 HIF1A HMG20B HMGA1 HMGB1 HMGB2 HMGB3 HMGN3 ID1 ID2 ID3 ID4 IRF3 IRX1 IRX2 JARID2 JUND KAT7 KDM5B KDM5C LHX5 LIN28A LIN28B LITAF MAZ MBD3 MEIS3 MSX1 MTA1 MTA2 MYBL2 MYC MYCN NCOR2 NFE2L1 NFE2L3 NME1-NME2 NR2F6 NR6A1 OTX1 OTX2 PARP1 PATZ1 PAX3 PBX2 POU5F1 PRDM14 PREB RCOR2 REPIN1 SALL1 SALL2 SALL4 SIX3 SIX5 SMARCC1 SMARCC2 SOX11 SOX12 SOX13 SOX2 SOX21 SOX4 SP5 SP8 SREBF2 SRF SSRP1 TCF3 TCF7L1 TEAD2 TEAD3 TFDP1 TFE3 TGIF1 TGIF2 THAP11 THAP4 TP53 TSC22D1 UBTF WDHD1 XBP1 YBX1 YBX3 YY1 ZBTB12 ZFHX4 ZFP36L1 ZFP36L2 ZFP42 ZIC2 ZIC3 ZIC5 ZNF121 ZNF146 ZNF217 ZNF219 ZNF22 ZNF281 ZNF358 ZNF48 ZNF532 ZNF581 ZNF589 ZNF664 ZNF768 ZNF770 ZSCAN10

Column: pone.0192625.s011.xlsx-Top_100_highly_expressed_TFs-hgnc_symbol
Genes (139): ADNP ARID1A ATF4 ATF5 BAZ2A CARHSP1 CDIP1 CEBPB CEBPG CEBPZ CERS4 CNBP CREBZF CSDE1 CTCF DMBX1 E2F1 E2F4 EGR1 ERF ETV4 FEZF1 FOXD3 FOXH1 FOXM1 FUBP1 GATAD2A GLI3 HES3 HES4 HES6 HIF1A HMG20B HMGA1 HMGB1 HMGB2 HMGB3 HMGN3 ID1 ID2 ID3 ID4 IRF3 IRX1 IRX2 JARID2 JUND KAT7 KDM5B KDM5C LHX5 LIN28A LIN28B LITAF MAZ MBD3 MEIS3 MSX1 MTA1 MTA2 MYBL2 MYC MYCN NCOR2 NFE2L1 NFE2L3 NME2 NR2F6 NR6A1 OTX1 OTX2 PARP1 PATZ1 PAX3 PBX2 POU5F1 PRDM14 PREB RCOR2 REPIN1 SALL1 SALL2 SALL4 SIX3 SIX5 SMARCC1 SMARCC2 SOX11 SOX12 SOX13 SOX2 SOX21 SOX4 SP5 SP8 SREBF2 SRF SSRP1 TCF3 TCF7L1 TEAD2 TEAD3 TFDP1 TFE3 TGIF1 TGIF2 THAP11 THAP4 TP53 TSC22D1 UBTF WDHD1 XBP1 YBX1 YBX3 YY1 ZBTB12 ZFHX4 ZFP36L1 ZFP36L2 ZFP42 ZIC2 ZIC3 ZIC5 ZNF121 ZNF146 ZNF217 ZNF219 ZNF22 ZNF281 ZNF358 ZNF48 ZNF532 ZNF581 ZNF589 ZNF664 ZNF768 ZNF770 ZSCAN10

Column: pone.0192625.s012.xlsx-Signaling_Pathways-Unnamed_0
Caption: involved in these four canonical pathways, in which 60 genes were significantly differentially expressed (**S6 Table**)  Signaling pathway genes expressed in the four hESC lines.(XLSX)  Click here for additional data file
Genes (176): ACVR1 ACVR1B ACVR1C ACVR2A ACVR2B AKT1 AKT2 AKT3 AMH AMHR2 APC APC2 ARAF AXIN1 AXIN2 BMP2 BMP4 BMP5 BMP6 BMP7 BMP8A BMP8B BMPR1A BMPR1B BMPR2 BRAF CRIPTO CSNK1A1 CSNK1E CSNK2A1 CSNK2A2 CSNK2B CTNNB1 CTNNBIP1 DKK1 DKK2 DVL1 DVL2 DVL3 EGF EGFR ENG FGF11 FGF12 FGF13 FGF17 FGF18 FGF19 FGF2 FGF21 FGF22 FGF8 FGF9 FGFR1 FGFR2 FGFR3 FGFR4 FZD1 FZD10 FZD2 FZD3 FZD4 FZD5 FZD6 FZD7 FZD8 FZD9 GDF6 GDF7 GSK3A GSK3B IGF1 IGF1R INHBA INHBC INHBE INSR IRS1 LEF1 LEFTY1 LEFTY2 LRP5 LRP6 MAP2K1 MAP2K2 MAP2K3 MAP2K4 MAP2K5 MAP2K6 MAP2K7 MAP3K1 MAP3K11 MAP3K12 MAP3K13 MAP3K2 MAP3K3 MAP3K4 MAP3K5 MAP3K6 MAP3K7 MAP3K8 MAP4K1 MAP4K2 MAP4K3 MAP4K4 MAPK1 MAPK10 MAPK11 MAPK12 MAPK13 MAPK14 MAPK3 MAPK7 MAPK8 MAPK8IP1 MAPK8IP2 MAPK8IP3 MAPK9 MAPKAPK2 MAPKAPK3 MAPKAPK5 MAPT MTOR NODAL PIK3AP1 PIK3CA PIK3CB PIK3CD PIK3R1 PIK3R2 PIK3R3 PIK3R5 PRKACA PRKACB PRKCA PRKCB PRKCG RAF1 RPS6KB1 SFRP1 SFRP2 SFRP5 SMAD1 SMAD2 SMAD3 SMAD4 SMAD5 SMAD6 SMAD7 SMAD9 SOST TCF7 TCF7L1 TCF7L2 TGFB1 TGFB2 TGFB3 TGFBR1 TGFBR2 TGFBR3 VEGFA VEGFB VEGFC WIF1 WNT1 WNT10B WNT2B WNT3 WNT3A WNT4 WNT5A WNT5B WNT7B WNT8A WNT8B WNT9A

Column: pone.0192625.s012.xlsx-Signaling_Pathways-Unnamed_1
Genes (177): ACVR1 ACVR1B ACVR1C ACVR2A ACVR2B AKT1 AKT2 AKT3 AMH AMHR2 APC APC2 ARAF AXIN1 AXIN2 BMP2 BMP4 BMP5 BMP6 BMP7 BMP8A BMP8B BMPR1A BMPR1B BMPR2 BRAF CRIPTO CSNK1A1 CSNK1E CSNK2A1 CSNK2A2 CSNK2B CTNNB1 CTNNBIP1 DKK1 DKK2 DVL1 DVL2 DVL3 EGF EGFR ENG FGF11 FGF12 FGF13 FGF17 FGF18 FGF19 FGF2 FGF21 FGF22 FGF8 FGF9 FGFR1 FGFR2 FGFR3 FGFR4 FZD1 FZD10 FZD2 FZD3 FZD4 FZD5 FZD6 FZD7 FZD8 FZD9 GDF6 GDF7 GSK3A GSK3B IGF1 IGF1R INHBA INHBC INHBE INSR IRS1 LEF1 LEFTY1 LEFTY2 LRP5 LRP6 MAP2K1 MAP2K2 MAP2K3 MAP2K4 MAP2K5 MAP2K6 MAP2K7 MAP3K1 MAP3K11 MAP3K12 MAP3K13 MAP3K2 MAP3K3 MAP3K4 MAP3K5 MAP3K6 MAP3K7 MAP3K8 MAP4K1 MAP4K2 MAP4K3 MAP4K4 MAPK1 MAPK10 MAPK11 MAPK12 MAPK13 MAPK14 MAPK3 MAPK7 MAPK8 MAPK8IP1 MAPK8IP2 MAPK8IP3 MAPK9 MAPKAPK2 MAPKAPK3 MAPKAPK5 MAPT MTOR NODAL PIK3AP1 PIK3CA PIK3CB PIK3CD PIK3R1 PIK3R2 PIK3R3 PIK3R5 PIK3R6 PRKACA PRKACB PRKCA PRKCB PRKCG RAF1 RPS6KB1 SFRP1 SFRP2 SFRP5 SMAD1 SMAD2 SMAD3 SMAD4 SMAD5 SMAD6 SMAD7 SMAD9 SOST TCF7 TCF7L1 TCF7L2 TGFB1 TGFB2 TGFB3 TGFBR1 TGFBR2 TGFBR3 VEGFA VEGFB VEGFC WIF1 WNT1 WNT10B WNT2B WNT3 WNT3A WNT4 WNT5A WNT5B WNT7B WNT8A WNT8B WNT9A

Column: pone.0192625.s010.xlsx-H7vsHUES1-genes
Caption: to inspect how expression variations associated with differentiation bias, we performed two-two comparison analysis (**S4 Table**)  DEGs from two-two cell lines comparisons.(XLSX)  Click here for additional data file
Genes (981): A2M A2ML1 ABCA1 ABCA5 ABCC6 ABCC8 ABHD12B ABI3BP ACHE ACO1 ACOT2 ACSL1 ACSS1 ACSS2 ACTA1 ACTC1 ACTG2 ACTR3C ADA2 ADAM12 ADAM28 ADAMTS15 ADAMTS16 ADAMTS17 ADAMTS18 ADAMTSL1 ADAMTSL4 ADCY2 ADGRE2 ADGRE5 ADRA1D AGBL2 AGFG2 AHSP AIF1 AIFM1 AJAP1 AJM1 AK4 AKAP7 AKNA ALDH16A1 ALDH1A1 ALDH1A2 ALDOC ALKAL1 ALPG ALPK3 ALPP ALS2CL ANG ANK2 ANKLE1 ANKRD33 ANKRD45 ANO9 AP1M2 APC2 APCDD1 APLN APOBEC3B ARC ARHGAP15 ARHGAP31 ARHGAP40 ARHGEF15 ARHGEF19 ARID3C ARID5A ARL4C ARMH4 ARNT2 ARRB1 ARRDC4 ARSL ART3 ARX ASNS ASPG ASS1 ATF5 ATP10A ATP1B2 ATP8B3 AUTS2 B3GNT7 B4GALNT1 BACH2 BCHE BCL3 BCO1 BEGAIN BEND6 BEX1 BEX5 BHLHE40 BHLHE41 BHMT BMI1 BMP4 BNIP3 BNIPL BRINP1 C17orf107 C19orf33 C19orf84 C1QL1 C1orf21 C2CD4C C6orf141 CA7 CACNA2D4 CADM1 CADM2 CALB1 CAPN6 CARD11 CASZ1 CAVIN4 CBR1 CBR3 CBX4 CCDC125 CCDC144A CCDC169 CCDC169-SOHLH2 CCDC177 CCNA1 CCNG2 CD40 CD44 CD9 CDA CDC50B CDH20 CDH7 CDH9 CDKN1A CDX2 CEACAM1 CEBPZOS CEMIP2 CEP85L CGAS CHAC1 CHCHD2 CHGA CHODL CHP2 CHPF CHRNE CHST2 CHST7 CHST8 CILP2 CITED2 CLDN11 CLDN4 CLEC2A CNKSR2 CNMD CNTN2 CNTN4 COCH COL13A1 COL21A1 COL23A1 COL5A2 COL6A3 COMT CORO2A CPNE9 CPT1A CPZ CRB2 CRIPTO3 CSRP1 CST1 CTBS CTNNA2 CTNND2 CTSK CUZD1 CXCL11 CXCL5 CYBRD1 CYGB CYP26A1 CYP26C1 CYP27A1 CYP27C1 CYP2B6 CYP4V2 CYRIA DACT1 DACT2 DAZL DCAF12L1 DCUN1D4 DDIT4 DDR2 DES DGAT2 DGKI DHCR24 DHRS3 DKK1 DKK2 DLK1 DLL1 DLL3 DLX3 DLX5 DLX6 DMBX1 DMRTA2 DNAJA4 DNAJB5 DOC2B DOCK2 DPEP3 DPP4 DPPA2 DPPA4 DPYSL5 DRC11 DRC4 DRD4 DSEL DUSP10 DUSP5 DUSP6 DUSP8 DYSF ECHDC2 ECSCR EDNRA EDNRB EGR1 EGR3 EHBP1L1 EHHADH EIF2S3B ELF4 ELK3 ELN ELOVL2 EML1 EML2 EMP1 EMP3 EMX2 EN2 ENPP1 ENTPD2 EOGT EOLA1 EOLA2 EPAS1 EPHA1 EPHA4 ERAP1 ERG ERVH48-1 ETS1 ETV4 ETV5 F7 F8 FAAH FAM111A FAM114A1 FAM124B FAM167A FAM20A FAM24B FAM43B FAM50B FAT4 FBN2 FBP1 FDFT1 FERMT2 FEZ1 FEZF1 FEZF2 FGD5 FGF13 FGF18 FGF21 FGFR2 FGFR3 FHOD3 FIBCD1 FILIP1 FJX1 FLI1 FLRT1 FLRT3 FNDC5 FOXB2 FOXG1 FOXI3 FOXK1 FRAT2 FRMPD3 FRZB FSCN1 FST FYB2 FZD5 FZD8 G0S2 GABRB2 GABRB3 GABRP GADD45B GAL GALNT3 GALR1 GARIN1B GAS1 GAS6 GATA2 GATA3 GBX2 GCK GCNT4 GDF15 GDF3 GDPD2 GDPD3 GFPT2 GJA4 GLI3 GLIPR1L1 GLIS3 GLT6D1 GLTP GMPR GNA14 GNG11 GP1BB GPC3 GPR3 GPR37 GPR50 GPR78 GPT2 GRAMD1A GREB1L GRHL1 GRHL2 GRHL3 GRIK2 GRIK3 GRIN2D GRM4 GRPR GSTO1 GUCY2C H2AC25 H2AC6 H2AJ H2BC21 H3Y1 H3Y2 HAPLN1 HCN1 HES3 HES5 HESX1 HEY2 HHEX HHIP HHLA1 HK1 HLA-C HLA-DRB1 HLA-E HMGCR HMGCS1 HNMT HNRNPM HOXA3 HOXA9 HOXB3 HOXB9 HOXC4 HOXC6 HOXD1 HOXD3 HOXD4 HPCAL4 HPDL HRH2 HSPA12A HSPA2 HTR1F HTR2C HTR6 HTR7 HUNK ICAM1 ICAM3 ID1 ID2 ID4 IDS IER3 IFI30 IFITM2 IGF2 IGFBP3 IGFBP4 IGFBP6 IGSF8 IKZF2 IL13RA1 IL1RAP IL6R INHBE INSIG1 INSM1 IQGAP2 IQSEC2 IRAK1BP1 IRX1 IRX2 IRX3 IRX5 IRX6 ISLR ISLR2 ITGA9 ITGAX ITGB4 ITIH5 JAK1 JAK3 JDP2 JUN KAT2B KCNA6 KCNG3 KCNH5 KCNJ13 KCNK10 KCNK12 KDM4E KDR KHDC1L KIFC3 KIT KLF11 KLHDC8A KLHL4 KLKB1 KLRF2 KRT14 KRT17 L1CAM LACTB LAMC2 LAMC3 LASP1NB LAYN LCK LCN9 LCP1 LDB2 LDHD LDLR LDOC1 LEF1 LEFTY1 LEFTY2 LFNG LGI1 LHFPL1 LHX2 LHX4 LHX5 LIMCH1 LINGO2 LIX1 LMO1 LMX1A LMX1B LPAR1 LPAR4 LPAR6 LPL LRAT LRATD2 LRFN2 LRP2 LRRC26 LRRC34 LRRC4 LRRC61 LRRC69 LTBP2 LUZP2 LYPD3 LZTS1 MAB21L2 MAB21L4 MAF MAFB MAGEL2 MAOA MAP7D2 MAPK10 MARS2 MATN3 MCHR1 MCOLN3 MEIS3 METAP1D MGAT4C MGMT MID1 MIXL1 MLKL MME MMP1 MMP17 MNS1 MOSPD1 MPP1 MSMO1 MSX2 MT1E MT1F MT1G MT1H MTA3 MTMR11 MUC3A MVD MX1 MYB MYL7 MYO1F MYO3B MYO5C MYORG NAB2 NANOG NANOGP8 NAV1 NCAN NEBL NEURL1 NFASC NFE2 NFE2L3 NGRN NHSL2 NKAIN3 NKAIN4 NKX3-2 NLRC5 NLRP2 NMRAL1 NNAT NODAL NOTCH4 NPAP1 NPFFR2 NPIPB15 NPR1 NPTX1 NPTX2 NPY1R NQO1 NR2F2 NR5A1 NR5A2 NRCAM NRG1 NRK NRP1 NRROS NRXN1 NT5E NTF3 NTN1 NTS NXPH2 NXPH3 OAT OLFM3 ONECUT1 OSCAR OTX1 OTX2 P2RX2 P2RY1 PADI1 PADI2 PAMR1 PAPLN PARD3B PAX6 PAX8 PCDH10 PCDH19 PCDH8 PCDHB11 PCDHB12 PCDHB15 PCDHB3 PCDHB5 PCDHB9 PCED1B PCK2 PDE3A PDE6G PDGFB PDK1 PDP1 PDP2 PDZD4 PEAR1 PERP PEX5L PGBD5 PGM1 PGPEP1 PHACTR2 PHETA2 PHLDA2 PHLDB2 PHOX2A PIK3R1 PIN4 PINK1 PIPOX PJA1 PKD1L2 PKDCC PKIB PKLR PKP3 PLA2G2A PLA2G3 PLAAT5 PLAT PLAU PLBD1 PLCD1 PLCH1 PLCH2 PLCL2 PLD1 PLEKHB1 PLXDC1 PLXNA4 PLXNB3 PM20D2 PNCK POLR3G POSTN POU2F3 POU5F1 PPP1R16B PRAMEF12 PRCD PRELID3B PRKD1 PROCR PRODH PRPH PRPH2 PRRG2 PRRX1 PRTG PSAT1 PSMD5 PTPN13 PTPRB PXMP4 PYDC1 QNG1 QPCT RAB31 RAB33A RABGAP1L RAI2 RAPGEF3 RASGEF1B RASL11B RAX RBBP8NL RBM20 REC8 RFLNB RFPL2 RFPL4B RFTN2 RGMA RGS5 RHBDL3 RHOB RHOH RHOU RIN1 RNASE4 RNF212 RP2 RPH3AL RPS26 RRM2B RSPO1 RSPO2 RSPO3 RTL1 RTL5 RWDD2B RYR2 S100A14 S1PR5 SACK1F SAMD11 SAMHD1 SAPCD2 SARDH SATB2 SC5D SCARF1 SCG2 SCNN1G SCUBE1 SCUBE3 SDK2 SEC14L5 SEC24D SEMA6D SEPTIN4 SEPTIN5 SERPINA5 SERPINB9 SESN3 SEZ6 SEZ6L SFN SFRP1 SGK1 SH2D3C SHC3 SHE SHISA2 SHISA3 SHOX2 SHROOM4 SIX3 SKAP2 SKIDA1 SKIL SLC16A9 SLC17A9 SLC1A4 SLC22A23 SLC25A14 SLC27A2 SLC2A1 SLC2A3 SLC30A8 SLC38A3 SLC39A8 SLC43A2 SLC46A1 SLC47A1 SLC49A3 SLC4A10 SLC4A7 SLC52A3 SLC6A8 SLC6A9 SLC7A11 SLC7A14 SLC7A2 SLC7A5 SLC9A7 SLFN11 SLFN13 SLITRK1 SMAD9 SMIM10L2B SMIM29 SMN2 SMOC1 SMOC2 SMPDL3B SNCG SNPH SNRPN SNTB1 SNURF SOAT1 SOCS1 SOHLH2 SORCS3 SOX11 SOX15 SOX21 SOX5 SP140 SP140L SPIB SPOCK3 SPP1 SPRY4 SPTBN2 SQLE SRPK3 SSTR1 STARD8 STC2 STK31 STMN2 STOM STOX1 SULT6B1 SUSD3 SUSD4 SYK SYNDIG1 SYNE1 SYNM SYPL2 SYT10 SYT9 SYTL2 TACR3 TAF11L12 TARS2 TBX15 TBX3 TCERG1L TCL1B TEC TEK TENM4 TEX13B TEX14 TFAP2A TFCP2 TFEB TFPI2 TGFA TGFB1I1 THBS1 THBS4 THY1 TIE1 TINAGL1 TJP3 TLE4 TLR4 TM4SF1 TM4SF18 TMBIM4 TMEM114 TMEM119 TMEM132B TMEM158 TMEM255A TMEM26 TMEM51 TMEM54 TMEM63A TMEM64 TMPRSS13 TMPRSS2 TMT1A TNC TNFAIP3 TNFRSF19 TNFSF9 TNIK TNMD TNN TNNT2 TNS2 TOR4A TP53I11 TPBG TPRX1 TRAF3IP2 TRDN TRIB3 TRIM4 TRIM43 TRIM43B TRIM54 TRIM69 TRIM72 TRPC6 TRPM3 TRPM8 TSC22D3 TSPAN10 TSPAN11 TSPEAR TSPOAP1 TSPYL5 TTC9 TTYH1 TUBB2A TUBB2B TUSC1 UAP1L1 UBE2QL1 UNC13A UNC5A USHBP1 USP49 VAMP8 VASH2 VCAM1 VEGFA VEPH1 VGF VILL VWA2 VWC2 VWF WDR72 WFIKKN2 WNT1 WNT4 WNT7B YPEL4 ZBED3 ZDHHC19 ZDHHC22 ZEB2 ZFHX4 ZFP36L2 ZFP42 ZIC1 ZIC4 ZNF107 ZNF132 ZNF141 ZNF22 ZNF253 ZNF280D ZNF300 ZNF311 ZNF354C ZNF385B ZNF398 ZNF404 ZNF44 ZNF454 ZNF486 ZNF502 ZNF503 ZNF521 ZNF528 ZNF544 ZNF558 ZNF562 ZNF568 ZNF585A ZNF619 ZNF626 ZNF66 ZNF677 ZNF682 ZNF714 ZNF737 ZNF780B ZNF90 ZSCAN1 ZSCAN2 ZSCAN4

Column: pone.0192625.s010.xlsx-H7vsHUES8-genes
Genes (1226): ABCA1 ABCA4 ABCA5 ABHD12B ABI3BP ACHE ACKR3 ACO1 ACOT2 ACSL1 ACSL4 ACSS2 ACTA1 ACTC1 ACTN3 ACTR3C ADAM28 ADAMTS15 ADAMTS16 ADAMTS17 ADAMTS8 ADAMTSL4 ADCY2 ADGRE5 ADGRG2 ADGRL4 ADORA2B ADRA1A ADRA1D AFF3 AFP AGBL2 AHSP AIF1 AIFM1 AJAP1 AJM1 AK4 AKAP7 AKNA ALDH1A2 ALDH1A3 ALDOC ALKAL2 ALPG ALPK2 ALPK3 ALPP ALS2CL ALX1 AMIGO2 AMOT AMY2B ANG ANK1 ANK2 ANKRD1 ANKRD18A ANKRD33 ANKRD34B ANO2 ANO9 ANOS1 ANXA1 AP1M2 APC2 APCDD1 APLN APOA1 APOB APOBEC3B APOBEC3C APOBEC3D APOO AQP1 ARAP2 ARC ARHGAP15 ARHGAP31 ARHGAP40 ARHGAP6 ARHGEF15 ARHGEF19 ARID3C ARID5A ARL4C ARNT2 ARRB1 ARRDC4 ARSD ARSL ARX ASNS ASPG ASS1 ATF5 ATG4A ATP10A ATP2C2 ATP5MC1 ATP8B3 AUTS2 B3GALT4 B3GNT7 B4GALT6 BACE2 BACH2 BAG3 BANK1 BARHL1 BCHE BCL3 BCO1 BEAN1 BEND6 BEX1 BEX2 BEX3 BEX4 BEX5 BHLHE40 BHLHE41 BICDL2 BIK BMI1 BMP4 BNIP3 BNIPL BRINP1 BTG3 BTNL9 C17orf107 C19orf33 C1QL1 C1orf21 C2CD4C C6orf141 CA4 CA7 CACNA2D4 CADM2 CADPS CALB1 CALCA CALCRL CAMK2D CAPN6 CARD11 CASZ1 CAT CAV1 CAVIN4 CBR1 CBR3 CCDC125 CCDC136 CCDC144A CCDC169 CCDC169-SOHLH2 CCDC32 CCDC57 CCDC85B CCN2 CCNA1 CCNG2 CD177 CD200 CD44 CD70 CD9 CD99L2 CDA CDC50B CDH7 CDH9 CDK16 CDK3 CDKN1A CDKN2B CDKN3 CDX2 CEACAM1 CEBPZOS CEMIP2 CER1 CFAP300 CFLAR CGAS CH25H CHAC1 CHCHD2 CHGA CHM CHODL CHP2 CHPF CHST2 CHST7 CHST8 CITED2 CLDN11 CLDN15 CLDN4 CLEC11A CLIP2 CMBL CNMD CNOT6L CNR1 CNTN2 CNTN4 COCH COL11A1 COL16A1 COL21A1 COL23A1 COL5A2 COL8A1 COL9A3 COMMD3-BMI1 COMT CORO2A CORO7 COX6B2 CPAMD8 CPNE9 CPT1A CPXM1 CRABP1 CRACR2B CRB2 CRHBP CRIPTO3 CRYBB1 CRYL1 CSRP1 CST6 CTBS CTDSPL CTNNA2 CTNND2 CTSF CTSK CUZD1 CXCL5 CYB5R2 CYP1B1 CYP26A1 CYP26C1 CYP27A1 CYP27C1 CYP2B6 CYRIA DACT1 DACT2 DAPK2 DAZL DBNDD1 DCAF12L1 DCUN1D4 DDIT4 DDX3Y DES DGAT2 DGKI DHCR24 DHCR7 DHRS3 DIPK1C DIPK2A DKK1 DKK2 DLK1 DLL1 DLL3 DLX5 DLX6 DMBX1 DNAJA4 DNAJB5 DNAJC15 DOCK2 DOK3 DPEP3 DPM3 DPP4 DPPA2 DPYSL5 DRC11 DRC4 DRD4 DSEL DUOX1 DUSP10 DUSP23 DUSP26 DUSP5 DUSP6 DUSP8 DYSF ECHDC2 ECSCR EDEM1 EDNRA EDNRB EEPD1 EFNB1 EGR1 EGR3 EHHADH EID3 EIF1AY EIF2S3B ELF4 ELK3 EME2 EML1 EML2 EMP1 EMP3 EMX2 ENDOD1 ENPP1 EOGT EOLA1 EOLA2 EPHA2 EPHA4 EPHB2 ERAP1 ERFE ERG ERV3-1 ERVH48-1 ESYT3 ETS1 ETV4 ETV5 EYA2 F7 F8 FABP5 FAM110C FAM111A FAM114A1 FAM167A FAM20A FAM20C FAM43B FAM50B FAT4 FBP1 FDFT1 FDPS FDXR FER1L5 FERMT2 FEZ1 FEZF1 FEZF2 FGD5 FGF13 FGF18 FGF21 FGF9 FGFBP3 FGFR2 FGFR3 FHOD3 FIGN FILIP1 FILIP1L FKBP14 FLI1 FLRT1 FLRT3 FNDC5 FOSL1 FOXB2 FOXG1 FOXK1 FPGT FPGT-TNNI3K FRAT2 FRMPD3 FRZB FSCN1 FST FSTL4 FXYD5 FXYD6 FXYD6-FXYD2 FYB2 FZD5 FZD8 G0S2 GABRB2 GABRB3 GABRP GAD1 GADD45B GAL GALNT3 GALR1 GARIN1B GAS1 GATA3 GATA4 GATM GBX2 GCK GCNT4 GDF15 GDF3 GDPD2 GK GLI3 GLIPR1L1 GLIS3 GLTP GMPR GNA14 GNG11 GP1BB GPC3 GPC4 GPM6B GPR20 GPR3 GPR37 GPT2 GREB1L GRHL1 GRHL2 GRIA2 GRIA3 GRIK3 GRIN2D GRPR GSAP GSTM1 GSTM3 GSTO1 GUCY2C H2AC25 H2AC6 H2AJ H2BC21 H2BC5 H3Y1 H3Y2 HAND1 HAPLN1 HCN1 HES1 HES5 HESX1 HEY2 HHEX HHIP HHLA1 HLA-DPB1 HLA-DQB1 HLA-E HMCN2 HMGB3 HMGCR HMGCS1 HNMT HNRNPM HOXA3 HOXA7 HOXA9 HOXB3 HOXB9 HOXC4 HOXC6 HOXD3 HOXD4 HOXD9 HPCAL4 HPRT1 HRH3 HSDL2 HSPA12A HSPA2 HSPA4L HSPB8 HTR1A HTR6 HTR7 HTRA3 HUNK ICAM1 ID2 ID4 IDI1 IDO1 IDS IER3 IFITM1 IFITM2 IGF2 IGFBP3 IGFBP4 IGFN1 IKZF2 IL13RA1 IL1RAP INHBA INHBE INPP5D INS-IGF2 INSIG1 IQGAP2 IQSEC2 IRAK1BP1 IRGQ IRX1 IRX3 IRX5 IRX6 ISL2 ISLR ISLR2 ITGA9 ITGAX ITGB4 ITIH5 ITPKB ITPR2 IVNS1ABP JAK1 JAK3 JDP2 JUN KAT2B KCNA6 KCNIP3 KCNJ13 KCNJ2 KCNJ6 KCNK10 KCNK12 KCTD12 KDM4E KDM5D KHDC1L KIFC3 KIT KITLG KLF11 KLHDC7A KLHDC8A KLHL13 KLHL15 KLHL4 KYAT1 LACTB LAMA5 LAMC2 LAMC3 LASP1NB LAYN LBH LCK LCP1 LDB2 LDHD LDLR LDOC1 LEFTY1 LEFTY2 LFNG LHFPL1 LHFPL6 LHX2 LHX5 LIM2 LIMCH1 LIPG LIX1 LLPH LMCD1 LMO1 LMX1A LPAR1 LPAR4 LPAR6 LPL LRAT LRATD2 LRCH2 LRP2 LRRC4 LRRC61 LRRIQ1 LRRK1 LRRN3 LRRTM1 LUZP2 LY6E LY75 LY75-CD302 LYNX1 LYPD3 LZTS1 MAB21L2 MAB21L4 MADCAM1 MAFB MAGEB17 MAGEL2 MAN1A1 MAP3K13 MAP7D2 MAPK10 MARS2 MATN3 MCHR1 MCOLN3 MDFIC MDGA2 ME3 MEIOB MEIS2 MEIS3 METAP1D MID1 MID1IP1 MID2 MIXL1 MLC1 MLKL MLPH MME MMP1 MMP17 MMP2 MNS1 MORC4 MORF4L2 MOSPD1 MOSPD2 MPC1 MPP1 MSMO1 MT1X MT2A MTM1 MUC16 MUC3A MUC4 MVD MVK MX1 MYB MYL7 MYO1F MYO3B MYORG MYRIP NAALAD2 NAB2 NALCN NANOG NANOGP8 NANP NAP1L3 NAV1 NCAN NCR3LG1 NDRG1 NEBL NES NEURL1 NEXN NFE2 NFE2L3 NGRN NHS NHSL2 NIBAN1 NKAIN3 NKAIN4 NKX1-2 NKX3-2 NLGN4X NLGN4Y NLRC5 NMI NMNAT3 NNAT NODAL NOS2 NOTCH4 NPAP1 NPAS1 NPFFR2 NPIPA5 NPIPB15 NPTX2 NPY1R NPY2R NQO1 NQO2 NR2F2 NR3C1 NR4A2 NR5A1 NR5A2 NRCAM NRG1 NRGN NRK NRP1 NRROS NRXN1 NTF3 NTN1 NTS NUDT15 NXPH2 NXPH3 OAF OAT OC90 OCIAD2 ODAD4 OLFM3 ONECUT1 OSCAR OTX1 OTX2 P2RX2 P2RY1 P4HA2 PABIR2 PABPC1L PABPC4L PABPC5 PADI1 PADI2 PADI3 PAMR1 PAPLN PARD3B PAX3 PAX6 PAX7 PCBP4 PCDH10 PCDH11Y PCDH8 PCDHB10 PCDHB11 PCDHB12 PCDHB13 PCDHB14 PCDHB15 PCDHB3 PCDHB5 PCDHB6 PCDHB8 PCDHB9 PCED1B PCK2 PCSK1 PCSK9 PDE3A PDE6B PDE6G PDGFB PDGFRB PDK1 PDK3 PDP1 PDP2 PDZD4 PEAR1 PER3 PERP PEX5L PGBD5 PGM1 PGPEP1 PHACTR2 PHETA2 PHLDA2 PHLDA3 PHLDB2 PHOX2A PIEZO2 PIK3R1 PIN4 PINK1 PIR PJA1 PKDCC PKLR PKP3 PLA2G3 PLAT PLAU PLCD1 PLCH1 PLCH2 PLCL2 PLD1 PLEKHB1 PLEKHF1 PLK2 PLOD2 PLP2 PLSCR4 PLXNA4 PLXNB3 PLXND1 PM20D2 PMAIP1 PNCK PNP PNRC1 POLR3G POSTN POU5F1 PPP1R16B PPP1R9A PRAMEF12 PRDX4 PRELID3B PRICKLE2 PRKD1 PRKX PRNP PROS1 PRPH PRPS1 PRPS2 PRR22 PRRG1 PRTG PSAT1 PSMD10 PSPH PTPN13 PTPRB PTPRH PTPRN2 PTTG1 PUDP PXDC1 PXMP4 PYCARD PYDC1 QNG1 QPCT QPCTL RAB33A RAB9A RAB9B RADIL RADX RAPGEF3 RASGEF1B RASL11B RAX RBBP7 RBBP8NL RBM20 RBMX2 RBP1 RDH12 REC8 RFLNB RFPL2 RFPL4B RFX3 RGMA RGS5 RGS9 RHBDL3 RHOB RHOH RHOU RIN3 RNASE1 RNASE4 RND3 RNF144B RNF19B RNF207 ROR2 RP2 RPS4Y1 RRM2B RSPO1 RSPO2 RSPO3 RTL1 RTL5 RTL8B RUFY4 RUNX2 RUNX3 RYR2 RYR3 S100A4 S1PR5 SAMD11 SAMHD1 SAPCD2 SARDH SARM1 SAT1 SATB2 SC5D SCN11A SCN4A SCNN1G SCUBE1 SCUBE2 SCUBE3 SEC14L4 SEC14L5 SEC24D SELENOP SEMA3C SEMA6D SEPTIN4 SEPTIN5 SERPINE1 SERPINE2 SERPINF1 SERTM2 SESN3 SEZ6L SFN SFRP1 SHC2 SHC3 SHE SHISA2 SHISA3 SHOX2 SHROOM4 SIX3 SKAP2 SKIDA1 SLC12A4 SLC16A9 SLC17A9 SLC1A4 SLC22A23 SLC25A14 SLC25A29 SLC2A1 SLC2A3 SLC30A3 SLC34A3 SLC38A3 SLC39A8 SLC43A2 SLC46A1 SLC47A1 SLC49A3 SLC4A10 SLC4A7 SLC52A3 SLC6A8 SLC6A9 SLC7A11 SLC7A14 SLC7A2 SLC7A5 SLC9A3 SLC9A7 SLCO2A1 SLFN11 SLFN13 SLIT2 SLITRK1 SMAD7 SMAD9 SMIM10L2A SMIM10L2B SMIM29 SMOC1 SMOC2 SMPDL3B SMS SNAI2 SNCG SNPH SNTB1 SOCS1 SOHLH2 SORBS2 SORCS3 SOX15 SOX21 SOX4 SOX5 SP140L SPOCK3 SPP1 SPRY2 SPRY4 SPTBN2 SQLE SRPX SRY SSTR1 ST6GALNAC5 STARD4 STARD8 STC2 STK26 STOM STOX1 SULT1A1 SULT1C4 SULT6B1 SUSD3 SUSD4 SYAP1 SYCP2L SYK SYNDIG1 SYNM SYT10 SYT11 SYT12 TACR3 TAF11L12 TAF4 TANC1 TBC1D26 TBC1D8B TBL1Y TBX1 TBX15 TBX3 TCEAL3 TCEAL8 TCEAL9 TCERG1L TCL1B TDRD5 TEC TENM4 TEX13B TEX14 TFAP2A TFCP2 TFPI2 TFRC TGFA TGFB1I1 THBS4 THEM6 THNSL2 THOC3 THY1 TIE1 TINAGL1 TIPE1 TJP3 TKT TLE4 TLR4 TM4SF1 TM4SF18 TMBIM4 TMC4 TMEM114 TMEM54 TMPRSS13 TMPRSS2 TMSB15B TMSB4X TMSB4Y TMT1A TMX1 TNC TNFRSF10A TNFRSF10C TNFRSF19 TNFSF9 TNMD TNN TNNI3K TNNT2 TNS2 TOMM7 TOX2 TOX3 TP53I11 TPBG TPRX1 TPSG1 TRAF1 TRH TRIB3 TRIM4 TRIM43 TRIM43B TRIM47 TRIM54 TRIM69 TRIML2 TRPC4 TRPM3 TRPM8 TSPAN10 TSPOAP1 TTC9 TTR TTYH1 TUBB2A TUBB2B TUBB6 TULP1 TUSC1 TWIST2 TXN TYRP1 UAP1L1 UBA1 UBASH3B UBE2QL1 UNC13A UNC5A UNC80 USHBP1 USP49 USP9Y UTY VAMP8 VCAM1 VEGFA VGF VILL VWA2 VWC2 VWF WDR44 WDR72 WIPI1 WNT1 WNT3 WNT4 XG YBX2 YPEL4 ZBED3 ZBTB16 ZC3HAV1L ZCCHC9 ZDHHC19 ZDHHC22 ZDHHC9 ZEB2 ZFAND2A ZFHX4 ZFP42 ZFY ZFYVE28 ZGLP1 ZHX1 ZIC1 ZMAT3 ZNF100 ZNF107 ZNF132 ZNF138 ZNF141 ZNF22 ZNF239 ZNF253 ZNF280C ZNF311 ZNF33B ZNF341 ZNF354C ZNF37A ZNF385B ZNF44 ZNF471 ZNF486 ZNF493 ZNF503 ZNF506 ZNF521 ZNF528 ZNF544 ZNF558 ZNF568 ZNF577 ZNF578 ZNF585B ZNF594 ZNF626 ZNF66 ZNF667 ZNF677 ZNF680 ZNF682 ZNF69 ZNF714 ZNF726 ZNF732 ZNF736 ZNF737 ZNF738 ZNF77 ZNF780B ZNF829 ZNF85 ZNF879 ZNF880 ZNF90 ZPLD1 ZSCAN2 ZSCAN4 ZXDA
